Paper: PMC6637248
Source: Rummagene, which extracts columns of genes from supplementary tables. Genes are given as human symbols even where the study used another organism, and not in the table's order.

Column: fbioe-07-00155.nxml--Antibody
Caption: Equine specific primers were designed for CD44, CD105, K14, K15, OCT4 and SOX2 (**Table 3**)  Primer sequencesGAPDHSOX-2OCT4CD29CD44CD105K14K15
Genes (5): KRT15 KRT19 KRT14 ITGB1 CD44

Column: fbioe-07-00155.nxml--Gene
Caption: Equine specific primers were designed for CD44, CD105, K14, K15, OCT4 and SOX2 (**Table 3**)  Primer sequencesGAPDHSOX-2OCT4CD29CD44CD105K14K15
Genes (6): POU5F1 ITGB1 CD44 KRT14 KRT15 GAPDH
